Paper: PMC4112429
Gene lists read by software from the paper's tables and supplementary files (Rummagene). Names were converted to human gene symbols, whatever the organism studied; row order is not kept.

Column: jmedgenet-2014-102405.nxml--Gene
Caption: top gene (p<4.3×10−4) with three variants in the cases and two in the controls (**table 1**)  Summary of genes and their variants which show an excess of novel functional variants in FH cases (n=71) in comparison with controls (n=1926)CH25HHSPB7KLRC1MOAP1RBM25ANP32ECABP5CELA2BINSIG2KCTD7MRONR2E1PABPC1PODXLPUS3TXNDC15WDR89ZNF720
Genes (18): ANP32E, KRABD5, PABPC1, CH25H, KCTD7, WDR89, CABP5, RBM25, CELA2B, PODXL, MRO, NR2E1, MOAP1, PUS3, HSPB7, TXNDC15, KLRC1, INSIG2
